Source: Rummagene, which extracts columns of genes from supplementary tables. Genes are given as human symbols even where the study used another organism, and not in the table's order.

Genes (7): ADGRG2, CD52, NPC2, POU6F2, REST, WFDC2, WT1
Column: 13059_2018_1484_MOESM1_ESM.xls-qRT-PCR-Sample_Name; 13059_2018_1484_MOESM1_ESM.xls-Western_blot-Sample_Name
Caption: reporter in place of the coding region of Ctcf [27] in all cells (Fig. **1**)  Validation of Ctcf deletion. Quantification of Ctcf deletion by qRT-PCR and quantitative western blot experiments on wild-type and Ctcf +/− MEFs. Format: xls. File size: 61 KB. (XLS 40 kb)

Genes (122): ABCC9, ADCYAP1R1, ANGPTL1, APBB2, AQP1, ARHGAP31, ARVCF, B4GALNT1, CABLES1, CADM4, CARMIL2, CCL2, CD109, CD44, CLDN1, CLMN, CPT2, CRISPLD2, CRLF1, CRMP1, CTH, CXCL12, DCN, DKK2, DMRTA2, DPYSL3, DUSP5, ECRG4, EDNRA, EDNRB, EGR1, EMCN, EMP1, ENPEP, EOGT, EPS8, ERFE, EXD1, FABP5, FBXO6, FGF21, FLRT2, FLT1, FLT4, FMO2, FOS, GALNT13, GAS7, GDF15, HGF, HOXC8, HTR2A, IFITM10, IL6, ITGAV, JAM2, KCNAB1, KCTD12, KITLG, KLF4, LAMA5, LBH, LINGO2, LPP, LRRC8C, MAMDC2, MAP1B, MAPRE2, MAST4, MBNL3, MED13L, MMP23B, MOGS, MPP1, MSN, MYADM, NAALAD2, NACAD, NCS1, NFKBIZ, NHSL2, NID1, NNAT, NR4A1, PBDC1, PDGFRA, PDK4, PDPN, PENK, PGM5, PLA2R1, PPM1L, RDH10, RFTN1, RGL1, RNF150, SCX, SDC3, SEMA4F, SFN, SH3BP5, SLC20A1, SLC38A4, SLC7A5, SOD3, SPON2, ST3GAL1, STC2, SULF2, SYTL2, THAP12, TLCD5, TMCC3, TMEM200A, TRIB2, TRPC6, WASF3, WNT11, WNT16, XKR4, ZFP36L1, ZIC1
Column: 13059_2018_1484_MOESM5_ESM.xls-concordant_genes-Unnamed_9
Caption: First, we generated a novel cohort of 2**5**  Mouse and human tumor metadata and differential expression results of RNA-seq data. Sample information regarding all mouse and human tumor samples included in analyses. Results from the differential expression analysis of mouse liver tumors and human uterine and breast cancer dataset (performed using DESeq2). Gene set enrichment analysis for mouse concordant genes. Intersection results of MEF and tumor DE analyses. Format: xls. File size: 20.7 MB. (XLS 20148 kb)

Genes (120): ABCC9, ADCYAP1R1, AIG1, ANGPTL1, AQP1, ARHGAP31, ARSI, BTBD3, CADM4, CARMIL2, CCL2, CDSN, CEMIP, CLSTN1, COL5A2, CPT2, CRMP1, CSF1, CXCL12, DCN, DKK2, DUSP6, ECRG4, EDNRB, EGR1, EMCN, EMP1, ENPEP, EOGT, EPS8, ERFE, EXD1, FBXO6, FLRT2, FLT1, FLT4, FMO2, FOS, GALNT13, GAS7, GDF15, GLRB, HGF, HOXC8, HSPA2, HTR2A, IFITM10, IL6, IRX1, JAM2, KCNAB1, KCTD12, KLF4, KLHDC4, LBH, LINGO2, LPP, LRRC28, LRRC8C, MAMDC2, MAN2A2, MAP1B, MAPRE2, MBNL3, MET, MFAP3L, MOGS, MPP1, MSN, MT-ND1, MT-ND2, MYADM, NAALAD2, NACAD, NFKBIZ, NHS, NHSL2, NIPAL1, NNAT, NR4A1, PBDC1, PDGFRA, PDK4, PENK, PGM5, PLA2R1, PLEKHA2, PML, PPM1L, PTPRZ1, RASGRP1, RFTN1, RGL1, RNF150, RTP4, S100A1, SCRN1, SCX, SDC3, SEMA4F, SGCD, SH3BP5, SLC20A1, SLC7A5, SMOC1, SOD3, SORBS2, SPRY2, STC2, TFPI2, TGFB3, TGFBI, THAP12, TMCC3, TMEFF2, TRIM25, TSHZ1, UNC13C, WASF3, ZFP36L1
Column: 13059_2018_1484_MOESM5_ESM.xls-concordant_genes-Unnamed_18

Paper: PMC6081938
